Source: Rummagene, which extracts columns of genes from supplementary tables. Genes are given as human symbols even where the study used another organism, and not in the table's order.

Genes (10): CCL1, CCL2, CCL3, CCL4, CXCL11, CXCL13, CXCL9, IL1RN, TIMP1, TNFRSF1B
Column: fneur-13-1042580.nxml--Unnamed_0
Caption: with DM than HCs (adjusted P-value < 0.05; FC > 1.2 or < 0.83; **Table 3**)  Foldchange and diagnostic performance of serum cytokines/chemokines in DM and ASSCCL2CCL4CXCL13TNFR2IL-1raIL-1bCCL1CXCL11CCL3IL-8CXCL9TIMP-1

Paper: PMC9772994
